Paper: PMC8841133
Source: Rummagene, which extracts columns of genes from supplementary tables. Genes are given as human symbols even where the study used another organism, and not in the table's order.

Column: JCLA-36-e24228-s001.xlsx-Sheet1-gene
Caption: GO and the KEGG enrichment analysis were performed using 415 DEGs (Figure 6B, Table **S1**)  Table S1  Click here for additional data file
Genes (344): OTOP3, PDLIM3, CGN, SYNDIG1, ANXA9, SERPINE2, TP53INP2, CEACAM7, IL11, ACE2, LGI3, PRR15L, HTR7, CSF2, ITGB6, ATP13A4, MMP13, ARHGEF26, SYT7, TPM2, TMPRSS11E, ITGA5, AEBP1, KLK11, DEPTOR, PCOLCE, FGFBP2, ITGA11, BASP1, ADAM12, SEC14L2, AKR1C2, MUC4, MUC15, NR5A1, SLC60A1, CRACR2B, TAS1R3, VGLL1, LIPH, ALDH5A1, AKR1C1, OLFML3, INHBA, ADAMTS15, ARHGAP29, ANKRD35, CACNA2D3, PPP4R4, LRAT, SPRR2D, POPDC3, CXCL17, TREX2, APCDD1L, RASSF9, P4HA3, DUOXA2, SLC25A10, SPDYC, PI3, GPR143, BGN, FOXC2, CCL21, CAVIN4, ALDH3A1, LGALS1, PPP1R1B, FLRT2, MXRA5, COLEC11, MME, MYCL, SEMA3C, OLFML2B, COL11A1, GSTA1, ATP6V1C2, KLK13, LOXL2, COL10A1, GCHFR, KRT24, C15orf62, SERPINI1, PRSS27, FAP, CCDC190, KLK14, TNFRSF12A, MRC2, BCAR3, GPC6, LAMB3, TNC, CPXM1, ADH1C, NPM2, PCP4L1, CD164L2, POF1B, STOX1, HS3ST6, ARL14, ATP13A5, ALDH1A1, SFRP2, MICAL2, ADAM19, NTS, SORCS2, VIM, BNIPL, POSTN, ASPRV1, DCBLD1, LRRC17, TGFBI, LY6G6C, TGFBR2, GLTP, BTBD16, GREM1, SLC26A9, OLR1, COL1A2, SCNN1A, GSTM2, MMP12, PAEP, FUT3, FAM3D, HKDC1, PLPP4, CYP2W1, CYP2C18, RAB11FIP1, TENM2, ZG16B, ALOX12B, MMP9, EVA1A, COL6A2, CEL, TENM3, ADAMTS12, HLF, HTR3A, PDGFC, MYADM, COL17A1, SCG5, EPHX3, RGMA, EREG, MAGEA4, PNMA5, CHST11, SERPINF2, ARSI, SDC2, SPRR1A, COLEC12, CNGB1, CCNA1, MSLN, TPPP, IL23A, SLC6A15, ANTXR2, EPHB6, VSIG2, EDNRA, TMPRSS11F, FUT6, WNK2, SLITRK6, MYLIP, ATG9B, MMP10, MISP3, TAGLN, THBS1, PTX3, SNX31, PDIA2, COL6A3, PMEPA1, ZNF469, CAV1, CLDN3, NOS2, IL34, PITX1, UPK1B, FIBIN, CALML5, PLOD2, AADAC, KLK12, TTC9, DKK1, CYSRT1, CADM3, C8G, BICDL2, VSIG8, DUOX2, RPH3AL, PLIN2, LRRC4, SBK1, CYP26A1, SOX21, LOX, TMPRSS2, HTRA1, BMP2, DMRTA2, LYPD2, VTCN1, AREG, RASD2, GEM, GCNT2, DEGS2, NT5E, SACK1E, LAMA3, SOWAHB, STAR, A2ML1, DSE, MORN3, DIRAS1, ST6GALNAC1, RPTN, LYVE1, ASPG, C1QTNF6, KCNK7, PHYHIP, DACT1, FLRT3, TPRG1, NOBOX, CRTAC1, ANO1, GGT6, ETS1, MYB, MMP11, ELF5, KLHDC9, SFTA2, IL7R, GNB4, SERPINE1, FOXJ1, PLAU, FSTL3, AMTN, CYP27C1, COL22A1, SLC9A2, CYP27B1, TIMP3, FN1, TNFAIP6, SPRR2A, MMP28, FHL2, L1CAM, FAM222A, ITPKA, EN1, TSPAN2, TGM3, SLC22A3, COL6A1, PSCA, ASB9, STC2, CSPG4, FOXA1, SPRR3, GFPT2, ANKRD65, P4HA2, TSHZ3, COL3A1, ITGA3, PROC, SYNE4, NPPC, CYP26B1, WNT7A, AMIGO2, CYP4B1, PHYHD1, POPDC1, MSC, COL1A1, TMPRSS11A, SEMA3A, GDPD3, HAS2, P3H2, ADAMTS7, SHISAL1, SHANK2, SRPX, CSTA, STX19, COL5A3, KLK10, TINAGL1, SULF2, C1QL1, S100P, SPRR2F, CNFN, COL5A1, ZDHHC11B, MUC20, MMP2, SERPINB11, RBBP8NL, SPOCK1, SPRR1B, ZBTB7C, MYL9, LAMC2, CLMP, GRP, NID2, VCAN, FAM3B, COL5A2, CD177, STC1, CLTRN, VEGFC
